Paper: PMC12118330
Gene lists read by software from the paper's tables and supplementary files (Rummagene). Names were converted to human gene symbols, whatever the organism studied; row order is not kept.

Column: ADHM-14-0-s001.pdf-5-Antibody
Genes (9): NDRG1, P4HA1, CPT1A, ALDH3A1, VEGFA, FASN, ACADVL, SCD, AKR1B10
